Source: Rummagene, which extracts columns of genes from supplementary tables. Genes are given as human symbols even where the study used another organism, and not in the table's order.

Genes (15): TRPM7, IL2, IL4, MPO, MMP2, IL13, MMP9, IL10, IL17A, MMP13, CRP, IL6, IL5, IL18, VEGFA
Column: main.nxml-Table_1-Inflammatory_Cytokines

Paper: PMC12573595
